Paper: PMC6676925
Gene lists read by software from the paper's tables and supplementary files (Rummagene). Names were converted to human gene symbols, whatever the organism studied; row order is not kept.

Column: iovs-60-07-29_s04.xlsx-Sheet1-2000-2018_QIAGEN_All_rights_reserved
Caption: to explain patterns in the gene expression data. The Nfatc1 network contained 653 genes (**Supplementary Table S3**)  Click here for additional data file
Genes (618): CPD HSD11B1 CXCL6 EGFR HPGD INMT THBS2 ELAVL4 HLA-A PAK3 FBLN1 RRM2 HEXB GRIA2 PTGFR ATP2A2 CDK6 CCL19 DDAH1 TGFBR1 GCH1 YAP1 S100A8 IFIT1 IRF8 CTSS IL6 CTSD SHH LAMC1 PLD3 BRCA1 NDRG1 LIF CDC25C OSTF1 PPARG MAFB CYSLTR1 TIMP2 MEOX1 PIM1 S100A9 FGF7 FMO1 STAT4 LGALS3 IL1B STK17B GFAP SDC4 ATP1A3 MYH9 SERPINF1 RNF128 IL6ST TNIK SERPINE1 CSF2RB CNTF SERP1 PTPRC ITGAX LYL1 CTLA4 C1QTNF2 BAG3 IL16 COL1A1 ARG2 PTGR1 TNFRSF12A BCL11A AXL CDT1 MSI1 PTGIR CASP4 FLRT2 AHRR LILRB4 RSAD2 IFI30 CRABP2 BGN VLDLR LCN2 ROR1 TNFRSF13B POLB TNFRSF11B ACOD1 RELB MAPKAPK3 COL10A1 HNRNPU ERAP1 TCF12 DTX1 CA2 RAC1 RAB3C AEBP1 CASP1 IGF2R WDR31 LY75 NKG7 SYT1 IGFBP1 C3AR1 SPI1 PSMB9 ZNF385A HAS2 VEGFD DCTN1 DRD2 CDKN1A SPP1 KLF6 NAMPT OSMR BEX1 SPSB1 ERG PKM RASA3 TLR2 SLC38A2 CCL2 CXCR3 IL2RB SLPI PPP3CC PLD1 FLNC TNFAIP2 ITGB2 MMP11 SLC22A4 ADH7 MAF PSMB8 ICOS ANXA2 GPX1 NFKBIE H6PD CACNA2D3 SELL ENPP1 SYK PRKCI IFNAR2 CD83 PAX3 LY96 IFITM2 CD2 CHGA CD44 BTK ADAM8 CALB1 NCF2 ANGPTL2 MMP12 PARP4 CALHM6 ENTPD1 GLUL EPHX1 SNAP23 SRF E2F1 TFPI2 SFRP1 F2RL1 PTHLH RUNX1 CD300A HBEGF APOLD1 MSRB1 ANXA4 IL2RA FCGRT FCER1G RCAN1 TGFBR2 PTTG1 NINJ1 FGL2 SERPINA3 C3 CD69 ACVR2A IL1RAP SOCS3 TGFBI GLCCI1 VCAM1 SERPINA1 UBE3A TMED5 IGFBP7 KCNT2 TYR BLVRB ELF1 CRIP1 RBPJ COL5A2 AHNAK IGFBP3 CXCL3 DNER PTGS1 IFIT1B IL33 FCGR2A CCR9 KLF4 RGS2 LCP2 SELPLG WNT5A TFEC NR4A2 CYP26A1 VWF LAIR1 ADAMTS1 TLN1 TNFRSF9 HES5 MRC1 GIMAP1-GIMAP5 CTSW ITGA5 NUPR1 TNFSF11 UNC13B BBX PRKCD SWAP70 HLA-DQA1 IER3 CXCL16 KIFC2 LMO1 MCM3 IGF1 XAF1 LBP KCNH2 HCK IL33R NTN1 IFI16 SATB1 FZD1 C1R EDIL3 CORO1A UGT1A6 CDO1 LSP1 APLNR APRT LAPTM5 RFTN1 PDGFC CD200R1 SLC8A1 TWIST2 GRIA4 FAABTP CA9 HPSE IL1A CSF2RA ARSB VDR IL1R2 CLEC7A KIT F2R BPGM MMD COL3A1 ACOT9 ENC1 ICAM1 PLAUR CD14 CAPG AIF1 PSTPIP1 SLC27A2 TNFRSF1B GBP6 GOT1 WDR26 PDLIM1 CD55 SLFN12L SLFN5 CASP8 RASGRF1 INHBB COL18A1 BCL3 PLIN2 ADM COL2A1 PAX6 LTA4H MYC SNRPN CTSK GADD45B PLEKHF1 NDRG4 PPARGC1A PRKCE PRKAR1B NPY IL6R BCL2A1 BIN1 ANGPTL7 TENT5A AMY2B ST6GAL1 FCGR2B CDH22 SDC1 CD38 PTPRN GFPT2 LYN REL LOXL2 ADAMTS9 ERCC1 ATF3 ZNF613 PTK2B EIF2AK2 SLC30A1 GCNT1 TGM2 PCDH10 SYNPO CHL1 NHLH1 TMEM176A SYNGR2 SLIT2 FGD4 B3GAT1 DPP4 IRF1 TFDP2 IKZF3 LOX LGR5 MAL SMOC2 BIRC3 MAFF CTSZ RBMS3 HLA-DRB5 RIPK1 GRN POU2AF1 SAMD4A IL36R FPR2 VSX1 PDGFRA TLR3 LPAR1 NET1 MR1 IP6K2 GBP2 THBS1 CD300LF CAMK2D SELE IL13RA1 SLC2A2 GAD1 CREM CCL5 PFKFB3 FABP5 STAT6 C1QTNF7 FTL QKI SHE CCR2 IL1RN CCR5 ITGAE EPHA7 HLA-DMB DAB2 ARHGDIB RUNX2 TCIM SOX6 NFATC2 GUSB CAT PRKACB TUBB3 WNT9A EDN1 CCND1 COL5A1 SERPINB6 DIO2 HIF1A ITPR2 DPP7 RAC2 CYTIP VEGFC CD3E CSRNP1 HMOX1 IRF6 RUNX3 SELP MMP3 LEPR NFE2L2 NFATC1 GLA SLAMF7 NME1 PTPRZ1 PTGS2 S100A4 CLDN1 DCT IL13RA2 FBXO32 ADAM17 FGF2 FZD2 STAT3 CDK5R1 CCRL2 ITGB3 CYBB CYP7B1 TREM2 MSR1 CLEC4E PTGIS PTX3 GAD2 GRM5 IL27RA CD28 TNFAIP6 C5AR1 HSPB8 SERPINB1 AMPH SLC7A2 FHL2 CRLF2 TSC22D3 BMP7 CXCL2 SOAT1 SLFN13 TRIM5 GATM AKR1B10 EDNRB UGCG SLC1A7 KCTD11 MYOF NR4A3 MAP3K8 SERINC3 NT5E PCDH7 ALCAM CLCF1 ITGB1 CFB NOX4 GRIN2A CXCL13 CTSB FN1 TLR4 GLIPR1 TGFB1 ITGA6 MMP14 ISL1 ST18 SIRPB1 LDLRAD3 OSM CD68 BIRC5 POU2F2 EGLN3 ALOX5AP LMNA TNC GLIPR2 GPI GDF15 SAA1 VSNL1 CEBPD COL1A2 GJA1 GPR65 CH25H TM4SF1 IFNGR2 PLA2G4A FABP7 LITAF XIAP ZNF217 PPP2R2B CD36 NCAN PTPN6 ADGRE1 JAK3 IL2RG PPARA COL6A3 CCL11 ZC3H12A IFIH1 MCL1 CD244 SLC1A2 ITGA1 TNFAIP8 SBSN POLR1G IL10RA C1QTNF1 MMP2 CD3G TAC1 PLEC TNFRSF10A CEBPA ADAM19 SOD3 MS4A1 LYZ COTL1 DUSP16 NAGLU NR6A1 PLAC8 FCGR1A HAVCR2 CCR1 SERPINB9 PTGER4 HERC6 ANXA1 VCAN CYTH4 OCLN LAMP2 ALDH1A2 ESM1 ENO1 CHI3L1 NEFL CDH13 GM2A DAP EFNB2 CYBA TIMP1 MAP2 VSIR BLNK CD86 VIP CRMP1 SGPL1 NAIP ESRRG CCL3L3 IL7R CTSC ETS1 ELOVL1 PFKP NGF CAVIN2 GRM1 TMTC1

Column: iovs-60-07-29_s03.xlsx-Sheet1-2000-2018_QIAGEN_All_rights_reserved
Caption: predicted to directly regulate between 34 and 6 genes in stage 1c (Fig. 1B; **Supplementary Table S2**)  Click here for additional data file
Genes (313): CEBPB GATA1 HOXA10 GATA4 OTX2 FBXW7 NKX2-1 RUNX2 HIC1 KLF9 DLX5 ELF1 SP1 TP73 SQSTM1 SMARCA2 TLX3 NFE2L2 CYLD NOTCH1 IRF1 POU2AF1 HDAC2 RCOR1 HNF1A SOX4 ATF4 NAB2 NRF1 EP300 RBPJ IRF4 IRF2 MRTFA ELF3 GFI1B BRCA1 CEBPA GFI1 CBFA2T3 NCOR2 TAF4 VHL GLIS2 IRF6 JUN REST PKNOX1 NEUROD1 IKZF1 IFI16 CCAR1 SOX10 HOXA9 HDAC1 KLF3 GPS2 STAT5A NCOA1 RELB TRIM28 CREM CEBPD FOXO1 MITF MAX ETS2 STAT2 DAXX ID1 HAND2 FHL2 NFKB1 POU3F2 ID2 TFE3 HMGB2 GLI2 ACTN4 CARM1 ETV5 PBX1 MRTFB TRIM24 PPP1R13L NFATC2 CBL EHF CBX5 POU4F2 MYCN MEF2C LHX2 FOXO4 VSX1 KLF4 TCF4 CEBPE SMAD4 ELK3 STAT3 GTF2IRD1 GLI1 TCF12 HNF1B MAML1 FOXL2 CREBBP AIRE NFKBIZ ASCL1 KEAP1 SOX3 SMAD6 ZFHX3 GTF2I TLE1 ASXL1 CDX1 HMGB1 BCL10 ZBTB16 BRD7 SNAI2 MECP2 KMT2A STAT5B TOB1 FLI1 PTF1A SREBF1 NFATC4 PDX1 CTNNB1 ATOH1 IRF8 HNRNPK TP63 GATA2 FOXO3 KAT2B SMAD7 SMAD1 KMT2D STAT4 SIRT1 NFKBIE PRDM1 NEUROG3 FOXC2 CRX GMNN NFYA SPI1 BMAL1 MDM2 SOX7 NFKBIB MKX NKX3-1 RUNX1 GABPA NRL FOSB NCOA2 NCOA3 KDM3A EED DLX2 HOXA3 STAT6 ZBTB7A SIN3A CBFB POU4F1 XBP1 SPIB TAF4B ATF2 HDAC7 FOXM1 ZBTB7B SIM1 BCL6 DACH1 TSC22D1 HDAC4 KLF15 LHX1 CIITA NDN TBX21 BCL3 MEOX2 ATF3 GATA3 TFEB RFX5 HOXC6 SPDEF HOXB13 HOXD3 KCNIP3 HOXA7 FOSL1 FEV HOXB4 TWIST1 KDM5A PPRC1 KLF2 MED1 PLAGL1 IRF7 PLAG1 NFKBIA RFXANK GRIP1 TRPS1 PRRX1 MSC YAP1 JUNB TP53 CALR LEF1 RBCK1 SMARCD3 IRF5 MTPN ELK1 ETS1 EGR1 CUX1 FOXA3 POU2F1 NFIB SMAD2 HES1 HLX NFAT5 TGIF1 SMARCA4 SATB1 TCF7L2 POU5F1 NFATC3 WWTR1 ECSIT GABPB1 PML TBP FOXP3 HTATIP2 STAT1 FOS SIX3 HR SP2 YBX1 TAF7L JUND TCL1A TBXT TCF3 NUPR1 ETV4 CCND1 KLF6 RUNX3 HTT HIRA EPAS1 RCAN1 HIF1A SMAD3 ID3 HBP1 SP3 NFATC1 AIP ARNT2 ZFP36 IRF3 RUVBL1 NKX2-3 MYT1 GATA6 VDR USF1 POU2F2 FOXA2 ISL1 KLF1 FOXA1 PIAS4 TSC22D3 RELA ZFPM1 NEUROG1 MYOCD MYB HDAC6 CREB1 FOXF1 MBD2 HMGA1 ELF4 SP7 REL TBX5 SOX1 EZH2

Column: iovs-60-07-29_s05.xlsx-Sheet1-Target
Caption: 653 genes (Supplementary Table S3) while the Meox2 network contained 364 genes (Fig. 1D; **Supplementary Table S4**)  Click here for additional data file
Genes (347): TFPI2 PTPRZ1 ATP2A2 PLAUR CCR2 IL2RB BCL3 LGR5 TNC IFNAR2 ADAMTS9 RCAN1 TIMP2 NDRG1 TNFRSF1B NEFL CCND1 NAMPT E2F1 ARG2 ARHGDIB AXL LOX IRF1 AMPH ACOD1 ST18 BIRC3 KIT NR4A3 TNFSF11 CXCL6 IL1A PIM1 PPARA SYNPO HAS2 BEX1 SERPINE1 ENO1 XIAP CDH22 CXCL13 LIF HBEGF ITGB2 GFPT2 LAMP2 NGF FAABTP CA9 CD44 SELPLG RIPK1 CSF2RA CD14 ENPP1 MAFB PAX6 IKZF3 KLF4 CORO1A TNFRSF10A ETS1 CALB1 MR1 C1R VSNL1 SPP1 IFITM2 TNFRSF9 CHI3L1 PKM HMOX1 EGFR FN1 ITGA1 EGLN3 HLA-DMB CALHM6 COL18A1 HLA-DRB5 PPARG SLC1A2 FCGRT IFIT1B IFI16 ADAMTS1 PTTG1 LILRB4 PCDH10 C3 IL6ST CDH13 LBP MYC SDC1 AEBP1 MMP2 RELB TFEC ITGB5 CNTF LOXL2 SFRP1 TNFAIP2 IGFBP1 ALOX5AP IL6 IL13RA2 TNFRSF11B FZD2 VCAN RSAD2 YAP1 PTGIS PTPN6 PAX3 ADM ITGB3 CD69 LITAF COL5A2 MMP12 IL10RA PCDH7 IKBKG GBP6 COL3A1 CASP1 SLFN12L IGF1 PDLIM1 KCNT2 STAT4 SERPINA1 CCL5 TCF12 TAC1 SDC4 NR6A1 IL1B NFATC2 CYP7B1 RAB3C LYN GAD1 SLPI ALCAM ERAP1 EIF2AK2 VIP ROR1 CTSZ REL RUNX1 GRN RGS1 DIO2 POLB TNFAIP6 CEBPD SERPINA3 BCL11A POU2AF1 GPR65 TGFB1 SLIT2 COL2A1 CAT COL1A2 UBE3A KIFC2 GNAO1 MCL1 CCR5 SOX6 NOX4 RASA3 CD36 PPARGC1A ISL1 STAT3 COL1A1 FPR2 F2RL1 MAFF GADD45B TRIM5 ITGB1 NR4A2 DRD2 CD3G SMOC2 CYBA SLFN13 PTGS2 TENT5A SERPINB1 TUBB3 CCL2 GFAP BCL2A1 INHBB FCER1G MAP2 GJA1 IL7R CLCF1 ATF3 IFI30 SELE CXCL3 DTX1 KCTD11 CH25H CYP26A1 CCL11 CTLA4 TWIST2 SLC2A2 MSR1 GM2A GDF15 LYZ GCH1 PLD3 QKI PFKFB3 SLC22A4 ESRRG CD83 KCNH2 IFNGR2 GLA IER3 ITGA5 NAGLU ICOS IGF2R SERPINB9 MMP3 CXCL2 VEGFC PLD1 SOAT1 IL33 GLIPR1 EDN1 NT5E AHRR IL6R FGL2 IFIT1 RFTN1 IL2RA NCF2 NPY LCN2 FHL2 SAA1 FABP5 COL5A1 TIMP1 SHH SRF SLFN5 LEPR MMP14 BGN WNT5A MAF ICAM1 CCR1 GAD2 PTX3 HES5 RBPJ HIF1A CCL19 SELP C5AR1 CLEC4E NFE2L2 ADGRE1 CXCR3 PLAC8 TLR3 CEBPA NFATC1 TLR2 DPP4 HERC6 PLA2G4A NINJ1 CCRL2 IGFBP3 HLA-DQA1 THBS1 HLA-A NCAN CFB GPI SOCS3 SOD3 S100A9 ADAM17 IFIH1 CCL3L3 CASP4 SPI1 TYR LSP1 XAF1 BRCA1 IL1RN TGM2 CD86 TLR4 CYBB CREM CTSD ESM1 PSMB8 HPSE FGF2 CDKN1A CRMP1 RAC1 POU2F2 VCAM1 CAMK2D BIRC5 CTSB MEOX1 ZC3H12A CASP8 MAP3K8 CLDN1 PRKCD TNFAIP8 FCGR1A S100A8 GBP2 EDNRB NFKBIE PSMB9

Column: iovs-60-07-29_s02.xlsx-Sheet1-2000-2018_QIAGEN_All_rights_reserved
Caption: DE (FDR < 0.05, fold change > +1.5 or < −1.5) in stage 1c (**Supplementary Table S1**)  Click here for additional data file
Genes (1268): RETNLB SIAH1 IL21 DMD SRC LPIN1 GRIP1 SETDB1 PTX3 LTB GJA1 JAG2 BRCA1 TRAF3 CDKN1B ACSL5 TP53 GPS2 RARA EPAS1 GATA1 CRY1 PLAT TNFSF9 DOCK8 SAA1 USP7 IL17RB DICER1 EIF4EBP1 HOXA10 CDK9 ID2 STAT4 SPP1 OSTM1 TCF4 ADAM12 C9 BAX B4GALT6 LY96 SOX7 MDM2 MSC CD69 IFNA5 C7 TRA HDAC7 CTF1 PTF1A TF CARD11 ZFP36 TLR9 CTNNB1 TP73 CIP2A MAP3K5 EBI3 HRG RCOR1 SLC9A3 PPARD NQO1 VTN AIF1 TNF IFI16 TAC4 MSR1 NT5E IGFBP3 ITGA9 JAK1 S100B STAP2 RUNX1 IL2RB ADRA1B IL1RN CTSB RBCK1 COCH RYR2 IHH BDNF KRT17 ZBTB7A SOX3 MEF2C THRB POU5F1 LGALS1 TLR1 PLAU FGF10 NR1H4 SBDS PTGER1 UHRF2 TNFSF14 PPT1 GABPA FOXO4 CRKL AHR BMAL1 EPHX2 MMP12 PPP3CA ISL1 ADGRF5 OXT ENTPD1 NCOA1 IRS1 IRF8 APC BNIP3L ATF4 PPIF STAT1 NAB2 MAP3K1 IKBKB AREG IRF1 BGN RASGRF1 SH2B3 HTATIP2 MAP3K14 PLCE1 MBP MRTFB B4GALT1 PLAG1 EGLN1 SYVN1 FGF19 ASCL1 IRF4 LDLR THRA ATF2 PRKAA1 CDX1 IFNA4 IL5 EGF VEGFB LHX2 FBN1 AGT IFNAR1 ALOX5 NEDD9 S100A9 CD40LG TLR8 DCAF1 INHBB GMNN PRF1 NFKBIZ IL10 ADIPOR2 INHA EEF1A2 NOS1 PKP2 BRD4 NEK6 GDNF CD86 YBX1 LBP ACE2 CASZ1 SIRPA NRG1 CXCR4 ZBTB16 SOD1 MITF CTLA4 ITGB2 DUOXA1 MAPK8 PAEP GRP WNT7A PROC SDC1 SREBF1 EDN3 RGS1 PRKCI ACKR3 USF1 CRX ELK1 RUNX3 IKBKG RND3 LEPR LCK RPTOR HNRNPK FOXA2 MAPK14 B4GALNT1 ECSIT ALOX15 MED1 FABP4 TEK JUND MAPKAPK2 F7 NOTCH1 TLX3 PRKD1 UBD ADORA3 PROCR USP18 FGF2 DUSP1 PTGER4 NR3C1 FAS IGF2 PKNOX1 FGFR1 NAMPT NR1I3 ARHGDIG BRD2 TOB1 CDH1 RPSA OSM NET1 DSP FFAR3 CCAR1 CXCL3 KDR PTPA MAPK1 SCGB1A1 PELP1 IL27RA CDK2 PLIN5 GPR132 SOCS1 SERPINA1 POU2F2 PRKCA PPM1A GFI1B PDE5A FOXA1 CRTC2 CD209 EIF2AK2 IL12B TBX5 QRFP PLA2G10 ABCG1 HSD11B1 HGF SMARCA4 ZAP70 PTAFR PSEN2 NOS3 PDGFRA IL7 CYP2J2 PRDM1 UNC5B FOXC2 FOXF1 ESR1 PRKAA2 IL12A SP3 PDK2 LY6E ERBB2 ERBB3 PTHLH IL15RA PGR KMT2A PRRX1 ARHGAP21 PSEN1 EED TNFRSF25 MRTFA STAT2 IFNGR1 PBX1 ST8SIA1 ANKRD17 GSK3B CARD9 NCSTN NF2 FOSL1 HTR7 TGFBR1 SPIB LPL PRKCE PLA2G1B IGF1 LIPE MC4R CXCL8 MYT1 SLPI MTA3 LGALS8 CNR1 ADRA1D NRP1 LIF GNB5 F2RL1 SH3BP2 PHF21A TNFRSF1A CHADL IL6 ELAVL1 FSHB AMH SERPIND1 IFNB1 THBS1 FZD8 MAPK7 KMT2D IL6ST SMARCD3 TNFRSF6B FBXO42 PRKCG CEBPA IL15 FCER1A BSCL2 RUVBL1 BMP4 B2M ZMPSTE24 GATA2 KLF9 ANPEP CD38 FOXA3 CD36 DNAH8 SLC25A13 CFB VDR TGM2 GNB3 ELANE ZBTB7B RFX5 ATP6AP2 RBPJ GUCY2D IL17C RLN2 GNAI3 NFATC3 TMSB4X TNFRSF1B ABCA1 TLR3 FEV F13A1 TNFAIP3 TNC MEMO1 STK11 ADRA1A TNFRSF21 MMP2 PRKG1 CCN2 GHR ETV4 GABPB1 ABCB4 PTGS2 NCR1 MAP2K1 BRD7 DCN IL1A NR1I2 FOXP3 TET2 PML GPR84 IL23A MYOCD CYP7A1 FADD P2RY2 GNA15 SMPD1 PRKCQ IL1B TNFSF10 KAT2B TRPV4 CEACAM1 PRLR CBFB ENG STAT5A RXRA MOG TGFA PRKCB CIITA CHD4 SOX10 VEGFD YAP1 WNT3 LTBR PPP3R1 STAR ELF3 HDC SGK1 NFKBIA CHUK MCOLN2 IL17RA SLC2A1 AR OGA MAP2K4 ICMT CCL4 GDF15 VEGFA SAMSN1 KLF2 MAPK9 NEUROG3 GPER1 TCIM SP1 NUPR1 SMAD1 NLRP3 FMR1 FLI1 KLF6 SELE TANK TBP LGALS3BP ELMO1 TFEB NR1H2 XBP1 TSC2 TGFB1 LEP SPI1 STAT3 BMP15 NFATC1 PTGES KCNIP3 TAC1 RIPK3 BPIFA1 RBM5 ACOX1 GNRH1 IFNA21 GTF2IRD1 NOS2 INHBA MKX ITGAM GFAP TFE3 FOXM1 IL36A ATOH1 ADM LGR4 KDM5A IRAK4 CREB1 ARRB1 WNT1 REL H1-6 PLAUR SMAD6 NRF1 AIRE BIRC5 AGTR1 SFRP1 TRADD ATG16L1 CD40 PAF1 TRIM24 CSF1R HOXA9 ATF3 NME1 HTT RETN IFNW1 PPARG IL33 THPO CSF2RA GATA4 CYSLTR2 STAT5B CSF2RB CD28 IFRD1 PTGER2 POU2F1 LEF1 EHF SIX3 GNB2 PLAGL1 CSF3 CTSS IL9 DPP4 ITGB1 PIN1 CCL11 TRIM21 NDP KLF15 HNRNPA1 NFATC4 IGFBP2 SNCA PIK3CA ELK3 IRF7 EZH2 NFATC2 PDLIM2 KLF1 XDH NPC2 EIF2AK3 PPP2CA BMP6 MAP2K6 VCL KNG1 TGIF1 MMP14 GLI2 NPPA CIDEC ADA FSTL1 FOXL2 CAT TAF4 CYP27B1 SOAT1 KIT P2RY14 FZD9 PIK3CG LHX1 RASSF5 GHSR TLR5 FECH SATB1 CARM1 CBL TLR2 PLA2G5 PECAM1 IFNG PPP3CB CNOT3 HNF1B ARF6 PLCG2 SIM1 NFKBIE SARM1 CCR1 FGF9 RAF1 NFE2L2 TRAIP HIRA SAG HMGA1 C5AR2 GNAQ H3C14 KDM8 EFNA2 ESRRB EPHB4 PTGES3 CXCL2 CASR PIAS4 F2 TRPS1 ARNT2 GTF2I RGS10 TNFRSF11A CDK5R1 CCR5 CD5L P2RY4 ICAM1 EDNRA SCD ID1 TP63 SOD2 NCF1 ADAM17 DKK1 KIF3A NFKBIB XIAP SMAD3 SPHK1 ITGAV GDF2 IRS2 CD2 INSR NDN IRF3 CD46 GFPT1 SMAD7 KDM3A CALR ACKR2 EDN1 NTN1 EREG AHI1 CCL5 CSK IL9R PLD2 FCER1G KRAS BRAF ORAI1 SOX1 SP2 CCN5 CEBPB IFNL1 ABL2 NFYA CCR2 RAB7B IL4 MUC4 SFTPD PIM2 AKT1 RELA ZMIZ1 EIF4E ATP8A2 CYLD CXCR3 C3 POU3F2 IFNA7 TNFSF12 IL11 ABCC1 PCDH11Y PON1 KDM1A MET TFF3 TAF4B RIGI ELF1 CLEC1B IKZF1 ADCYAP1 TLE1 DYSF ARRB2 CEBPD ADRB2 RAG2 SAFB TBX21 HMOX1 KEAP1 MSTN TRAF6 FCGR1A CCN1 ULBP1 IFNA17 LGR5 LRP1 HIC1 TNNI3 SCARB1 ADORA2B CLIC4 NKX2-3 CAPN3 RC3H1 SASH1 MECP2 LTA LTF CYP2E1 CBFA2T3 CACNA1A PLCL2 ANGPT2 FN1 NOG IKBKE CNTF RNASE1 CD44 ICOS CD9 BTC TLR6 EPHB6 LAT BCL6 SPTLC2 TIRAP CR1L GPNMB JUNB SPDEF DLX2 BID APP RHOB ETS1 IL6R PPRC1 LCN2 NRAS PDX1 MAX PLA2G2A MAVS CCL2 ITGA2 IL13 BCL10 KCNK2 C5AR1 IFNE CTSC CTBP1 IL17F AKR1B1 HAVCR2 HDAC6 DIRAS3 ADRB3 SELPLG CUX1 RELB AIP AIMP1 CDC42 LYN HBB ACVR1 PLG TGFB2 TMPO GRN TRIM28 NCOR2 FASN ESR2 TRG TIPE2 COL1A1 TNK1 ZFPM1 MAP2K3 PF4 WNT5B F2R C5 RAC1 HDAC4 CYBB NDFIP1 FANCC LGALS3 TLR7 CST3 MVP AGER TBXT NFKB1 CAMP TNFSF15 GLIS2 PADI2 FST TERT ILK PDGFC IFNA10 CLEC7A MMP9 SHH TSC22D3 HR SELP ABL1 FOXO3 ETV5 JAK2 CDH11 ACTN4 F3 VIM IRF6 FBXW7 RCAN1 VSX1 STAT6 NKX3-1 SHARPIN TNFRSF18 FGF7 SHANK3 HOXA7 WNT7B MAPK10 IL18R1 NBEAL2 RALBP1 BCL2L11 NUMBL IL36B MAML1 BMP2 ELN RS1 SMAD4 MAP3K8 PDCD4 SIGIRR NOD1 SERPINF1 CRH TCF3 TNFRSF9 IFNK FGF1 PGF NR2E3 TAF7L VHL ANXA1 EGR1 PDCL HSP90AA1 NLRC4 MAP3K7 NEUROD1 BCL2 NLRP12 IGF2BP1 PTPN6 SYK AQP11 VIPR1 ZNF521 WNT3A IFNA6 INPP5D IL11RA SUZ12 FGFR4 COL4A3 PDK4 HOXB4 PLA2R1 S1PR2 BMP7 DACH1 SOX4 IL17D HRAS BSG PDPK1 TSC22D1 MBD2 MEOX2 TREM1 KDM6B PTPRE GSTP1 S100A4 HES1 IRAK2 HNF1A CD3E DDX5 DNMT3A ADM2 SIRT1 STUB1 HLX ERBB4 MTTP IRAK1 CX3CL1 NR3C2 F10 NOX4 MAP2K7 ATG7 SMARCA2 RUNX2 NR1H3 C1QA TOPBP1 IL33R ASXL2 DDX17 CCL3L3 GPD1 NFAT5 DDR1 BCL3 MS4A1 HSPD1 TXN2 NRG2 OTX2 TAB1 MAP2K2 ALB ALOX12 CBX5 LTB4R KLF4 ITGA1 IL19 CYBA APOA1 EGFR MARK2 SEL1L PDGFRB HMGB2 RIPK1 STK3 CGA CYP2C8 CASP1 CXCL12 MYD88 GATA6 TWIST1 ROCK1 SOCS3 IRF2 TGFBR2 IL25 SOCS6 FASLG TRPA1 CSF2 VCAN TNFSF11 NEUROG1 PTPN2 BTK RHOA CD14 DAXX GNB1 REN PLCL1 TSLP WWTR1 SCGB3A2 STING1 NFIB IFNLR1 HNRNPA2B1 IL3 OSMR CHRNA7 CFTR GATA3 VGLL3 NPC1 ITGB3 ZFHX3 KLF3 LUM CRP TXNIP FCGR2A PKM IL22 NEUROG2 HBP1 KITLG SP7 NOD2 TNFSF13B PILRA ITGA5 TBXA2R RORC TLR4 IRF5 EP300 SERPINE1 PTPRJ CHEK2 GH1 CREBBP POU2AF1 ITK RHO RFXANK RORA CD200 ITIH1 RASSF1 ADORA2A IFNA2 S1PR3 HNF4A OGG1 SMAD2 DGAT1 VCP TRAF2 GHRH IL10RA NRL GDF9 IL2RG CAV1 NCR2 PTEN GAST FLT3LG EPO CORT MYOC IL37 GLI1 POU4F2 CCL3 COL1A2 HAND2 GABBR1 CD5 PIK3R1 FHL2 RARB IL1R1 PRKCZ PPP2R5C TICAM2 ATM FGF8 COL9A1 C6 TNIP1 ITGB6 NR4A1 HOXC6 GIP CCND1 NR4A2 ELF4 HMGB1 NRXN1 NKX2-1 MYB CREM CXCL1 TGFB3 IL27 CEBPE APOE SFTPA1 S100A8 ASXL1 PTH INSIG1 VIP CXCL10 HOXA3 IL18 ABCA4 JUN TICAM1 AVP ZC3H12A PTK2 CD47 ROCK2 ID3 S1PR1 HDAC2 CSF1 PTPRC GNAI2 BCL2L1 PRL TRAF3IP2 HOXB13 ADAMTS12 PKD1 EFNA1 SQSTM1 C3AR1 PLP1 IL13RA2 OSCAR PPBP TCF7L2 TYK2 ALDH1A2 TYROBP DLX5 BMPR1B HSP90B1 BAK1 EPHB1 FOXO1 KCNE3 RNASE2 IL2 MYCN MAPK3 PARP1 COL18A1 HDAC1 SNAI2 LAMA5 IFNA14 TREM2 FOSB ENPP2 BMPR2 SERPINE2 TAS1R3 ADIPOQ PTBP1 TFRC DNMT3B ETS2 HOXD3 ST14 IL4R CXCR2 TCF12 GPX1 ATXN7 PLA2G2E REST IFNA8 KAT2A GHRL POU4F1 GUCY2F PPM1B PTGS1 NPR1 UCN KLK5 RAPGEF3 EIF3E PTPN11 TBK1 FAT1 SEMA7A IL32 TCL1A SPHK2 OLR1 MIF BMX CX3CR1 PDGFB WNT5A FOS NCOA2 GFI1 DMP1 PPP1R13L RIPK2 PRKACA MTPN P2RY1 IFNA16 DLK1 BTNL2 NCOA3 FGFR2 PRKCD LECT2 NODAL STK40 PLA2G2D DYRK1A IRAK3 NGF SIN3A BMPR1A RAPGEF4 TNFRSF12A SHC1 HIF1A DRD2 IL17A
